Paper: PMC4322456
Gene lists read by software from the paper's tables and supplementary files (Rummagene). Names were converted to human gene symbols, whatever the organism studied; row order is not kept.

Column: 12974_2015_Article_239.pdf-5-TRP_channel_s
Genes (7): TRPM8, TRPV2, TRPM7, TRPM2, TRPC3, TRPA1, TRPV1
